Paper: PMC11436975 (part 2 of 3)
Source: Rummagene, which extracts columns of genes from supplementary tables. Genes are given as human symbols even where the study used another organism, and not in the table's order.

Column: 41598_2024_73003_MOESM5_ESM.xlsx-Table_S3-Unnamed_21
Genes (1055): A2M AAK1 ABTB1 ACAA2 ACADVL ACKR5 ACSL6 ACSM6 ACTA1 ACTB ACTG1 ACTL6B ACTN4 ACVR1C ADAM12 ADAM17 ADAM19 ADAM30 ADAMTSL3 ADAMTSL4 ADARB1 ADCK2 ADGRE1 ADGRL3 ADH1B ADK ADRA1A ADRA2B AFAP1 AFF3 AGAP1 AGAP3 AGBL2 AGTR2 AIFM1 AIG1 AIMP1 AJAP1 AK2 AK3 AKAP12 AKAP5 AKIP1 AKR1D1 AKT3 ALDH7A1 ALG5 AMHR2 AMIGO1 ANAPC1 ANKRD26 ANO10 AOAH AOPEP AP4M1 AP5M1 APAF1 APLN APOBEC3G APOC1 APOC4 AQP5 AR ARF5 ARFGAP1 ARHGAP11A ARHGAP19 ARHGAP45 ARHGEF17 ARHGEF2 ARHGEF25 ARID4A ARL13B ARMH4 ARRB1 ASAP3 ASB7 ASGR1 ASH1L ASNSD1 ASPH ASPSCR1 ATG12 ATG2A ATG4D ATP12A ATP2C2 ATP6V0D1 ATP9B AZU1 BAGE4 BANK1 BAZ1A BAZ1B BBX BCAS3 BCL2A1 BEGAIN BEND4 BICRAL BMP15 BPIFB4 BPTF BRCA2 BRD8 BROX C10orf105 C10orf53 C12orf56 C19orf12 C1QL3 C1QTNF3 C4orf17 C6orf47 C7 C7orf33 CA2 CA9 CACNB3 CATSPER2 CBFA2T2 CBR3 CCDC197 CCDC54 CCDC85B CCM2L CCNA2 CCNB1IP1 CCNE2 CCNJL CCNQ CCT2 CCT4 CD200 CD2BP2 CD300LB CD40 CD84 CD86 CDC23 CDC27 CDC5L CDCP1 CDH1 CDH23 CDHR2 CDK20 CDK5 CDKN1B CDX4 CEACAM5 CEACAM6 CECR2 CEL CELF2 CENPH CENPQ CEP128 CEP55 CEP76 CES5A CFH CFI CFTR CHCHD2 CHKA CHRM5 CHRNA5 CKLF CLASP2 CLCNKB CLDN16 CLEC7A CLPSL1 CMC2 CMPK1 CMPK2 CMTM3 CNIH3 COL10A1 COL11A2 COL2A1 COL4A1 COL4A2 COL6A2 COL6A6 COL8A1 COPZ1 COQ9 COX4I1 CP CPAP CPEB3 CPED1 CPLX3 CPNE2 CRABP1 CREB3L2 CRMP1 CRTC2 CRYGS CRYZL1 CSF1R CSTB CT83 CTBP2 CTBS CTIF CTNNAL1 CTNND2 CTSF CTSS CWH43 CX3CL1 CXADR CXCR6 CYB5A CYB5B CYBB CYP3A43 CYP4B1 CYP4Z1 CYP7A1 CYTL1 DAB2IP DACT3 DBH DCAF11 DCAF13 DCAF6 DCLK2 DCLRE1C DDIT4 DDX11 DDX6 DEFA3 DFFA DGAT1 DGKB DGKZ DHODH DHRS7 DIPK1A DKK4 DLD DMAC2L DMC1 DMGDH DMRT1 DNAAF11 DNAJA3 DNAJA4 DNAJC10 DNAJC2 DNAJC3 DNAJC5B DNHD1 DNM3 DNTTIP2 DOCK7 DOCK9 DOLK DPAGT1 DPF1 DPH6 DRC11 DTL DTNA DTX1 DUOXA1 DUSP18 DUSP6 DUSP7 DUX4 DYRK1A E2F1 ECH1 EDN1 EDN2 EEIG1 EFCAB7 EFNA2 EFTUD2 EHMT1 EIF1 EIF2A EIF3E EIF4E ELAVL1 ELAVL2 ELL ELOVL2 ENAH ENTPD5 EPB41L5 EPHA8 EPHB2 EPN1 ERAL1 ERMN ESPN ETF1 ETFB ETV1 ETV5 EXOSC3 F11 F2RL3 FABP7 FAM171A1 FAM181A FAM9C FBLN7 FBXL17 FBXO4 FCGR2A FCMR FEZF1 FGF1 FGF9 FGFR3 FGG FITM1 FLI1 FLNC FMOD FOXA2 FOXK1 FOXK2 FOXR2 FPR2 FTO FUBP1 FUCA1 FXN FZD3 FZR1 GABRA6 GABRB1 GABRG2 GABRQ GADD45A GALM GALNT12 GALNT9 GAPDH GARIN3 GAS2L1 GATA1 GATD3 GCKR GCNT4 GDAP2 GINS2 GIPR GLI2 GLOD5 GLTPD2 GLUD2 GMEB1 GNA13 GNB5 GPC5 GPR35 GPR87 GPRC5D GRB10 GREB1L GRIA4 GRIK2 GRIK5 GSTA3 GSTCD GSTO1 GSTP1 GTF2IRD1 GUCA1A GUCD1 GUCY1A1 GZMK H2BW1 H3C13 H4C5 HABP4 HACD2 HAUS2 HBS1L HBZ HCAR2 HCN3 HDC HDDC2 HEBP1 HERC4 HFM1 HGFAC HLA-DPB1 HMGB2 HMGCS2 HPS1 HPS5 HSBP1 HSD17B1 HSP90AA1 HSP90AB1 HSPB6 HSPBP1 HTATIP2 HTR1D HYAL3 ICE2 IER3 IFNGR1 IGFBP2 IKZF2 IKZF5 IL13RA1 IL15RA IL17F IL18RAP IL1R2 IL1RN IL6 IL6ST ILK IMPDH1 ING2 INPP5A INPP5E INSL4 INSYN2B INTS1 ITGAL ITGAV ITGB3BP ITGBL1 ITIH3 ITIH5 IYD JADE1 JARID2 KAT8 KATNA1 KCNJ5 KCNJ6 KCNMB2 KDELR1 KDF1 KHDC1 KHNYN KIAA1328 KIAA2013 KIF2B KIF9 KIRREL1 KIRREL3 KLF2 KLHL17 KLHL34 KMT2A KMT2E KRABD5 KRT38 KRTAP21-1 KRTAP4-2 KRTAP4-7 KSR1 KSR2 KTN1 L3MBTL3 LAMA1 LAMC1 LAMC2 LAMTOR1 LAMTOR5 LARP1B LARP6 LCE3B LCNL1 LCOR LGALS12 LGALS3BP LHFPL5 LHX2 LILRA2 LILRB4 LIMK2 LMO2 LMOD1 LMTK1 LNP1 LRAT LRMDA LRR1 LRRC30 LRRC36 LRRC38 LRRC8C LSM7 LTO1 LYPLA1 LYZL4 MAGEE1 MAL MALSU1 MAML1 MAN2B1 MANBAL MANEA MAP3K2 MAP7D3 MAPK10 MAPK3 MAPK4 MAPK8IP3 MARS2 MAS1 MATN3 MBD1 MCFD2 MCM8 MCOLN3 MDH1 MDM2 MDM4 MDN1 ME3 MEAF6 MECP2 MED16 MED30 MED4 MEDAG MEFV MEOX1 MEPE METTL2A MFF MFSD2A MGAT5B MGMT MINPP1 MIPEP MLYCD MMP13 MNMIP1 MOGAT2 MOS MOSPD1 MPPED2 MPV17 MRC2 MREG MROH2B MRPL19 MRPL22 MRPL41 MRPS17 MRPS31 MS4A4A MS4A5 MSH6 MSMO1 MSRB1 MTMR10 MTMR3 MTNR1A MTX2 MUC21 MUC7 MUSTN1 MXI1 MYADM MYL2 MYNN MYO18A MYO1C MYOF MYPN NACA2 NACC2 NAGA NANOS2 NBR1 NCAPD3 NCK1 NCKIPSD NDUFS6 NDUFV1 NEIL2 NEK4 NEK8 NET1 NEURL2 NF1 NFATC3 NHLRC2 NKX6-1 NLGN1 NLRC4 NOD1 NOD2 NOS2 NOTCH1 NOX4 NPHP1 NPL NPY2R NR1I2 NRK NRN1L NTMT2 NUDCD2 NXPE1 OAZ2 OCLN ODAD3 ODF1 OGDHL OPTC OR2A1 OR2C3 OR2L3 OR4A16 OR4C12 OR51B2 OR51G1 OR5AC2 OR5B3 OR6C1 OR6N1 OR7A10 OR9G9 OSBPL3 OTUD7A P2RX3 PABPC1L PABPN1 PAM PARP15 PAX7 PAXIP1 PC PCBD1 PCDH11Y PCDH19 PCDHB11 PCDHB15 PCF11 PDE10A PDE6D PDIA4 PDS5A PDZD4 PECAM1 PEG10 PER3 PEX14 PEX3 PFDN6 PGC PGPEP1 PHEX PHLPP2 PHOSPHO1 PIDD1 PIGK PIKFYVE PIM3 PIN1 PITRM1 PIWIL1 PKD1L3 PKDREJ PKNOX1 PLA2G15 PLAAT2 PLAAT3 PLBD1 PLEKHA1 PLEKHA5 PLEKHF1 PLIN3 PLP2 PLPP1 PLPPR5 PLS3 PLXNA1 PODN PODXL2 POF1B POFUT1 POGLUT2 POLR1F POLR2C POLR3E POLR3G POU4F3 PPFIBP2 PPHLN1 PPIA PPP1R11 PPP1R18 PPP1R3E PPP6C PRAMEF5 PRDM16 PRDX1 PRL PRNP PROSER1 PRPF31 PRPF8 PRRC1 PRRC2B PSD4 PSKH1 PSMD6 PTBP2 PTCH1 PTH2R PTK7 PTP4A2 PTPN11 PTPN22 PTPRJ PTPRN2 PTPRS PYGM PYGO2 R3HDM2 RAB11FIP1 RAB13 RAB21 RAB3GAP2 RAB5C RAB5IF RABEP2 RABGGTA RAC3 RACGAP1 RALGPS2 RALY RAMP1 RARRES2 RASGRP4 RAX RBAK RBFOX2 RBL1 RBM14 RBMS3 RBMXL3 RCBTB1 RCBTB2 RGS2 RGS3 RHAG RHO RIGI RIIAD1 RIMS2 RIOK2 RMI1 RND3 RNF112 RNF17 ROCK1 ROPN1L RPL10 RPL7 RPS19 RPS6KA5 RPUSD4 RRAGA RRAS2 RS1 RTEL1 RUNX3 RYR3 S100A7A SAA4 SACS SAP30 SARDH SAXO1 SBDS SC5D SCCPDH SCML4 SCNM1 SCUBE2 SDCCAG8 SDR39U1 SEC11C SEC14L1 SEC14L2 SEC16A SEC23B SEL1L SELENOP SEMG2 SERBP1 SERPINB7 SERPINB8 SERPINH1 SETD5 SF3B1 SFMBT1 SFRP1 SH3BGRL2 SH3BP2 SH3GLB1 SHE SIGLEC5 SIGLEC7 SIRPG SIX6 SKP2 SLC10A3 SLC16A14 SLC18A3 SLC1A3 SLC22A15 SLC23A2 SLC24A2 SLC25A19 SLC25A20 SLC25A34 SLC25A51 SLC30A7 SLC34A3 SLC38A11 SLC38A12 SLC41A3 SLC44A1 SLC44A3 SLC4A5 SLC5A1 SLC60A2 SLC67A1 SLC6A3 SLCO6A1 SMAD2 SMAD3 SMAD4 SMC1A SMOC1 SMOX SNAPIN SNRPD1 SNX11 SOCS4 SOCS6 SOHLH2 SOS2 SOWAHD SP100 SP3 SPA17 SPAG8 SPANXN4 SPATA7 SPDEF SPDL1 SPDYE2 SPINK6 SPINT4 SPON2 SPOUT1 SPRR3 SPTBN2 SPTY2D1 SRM SRRM1 SRSF11 SS18L2 SSTR2 ST3GAL6 STAC STAG2 STAT1 STAT6 STIM1 STK31 STOML1 STRC STX5 SUCO SULT1A2 SULT1E1 SULT6B1 SUMO1 SURF1 SURF6 SYN2 SYNGR1 SYT10 SYT2 TACR3 TAF2 TAF9 TARDBP TAS2R14 TAS2R16 TAS2R31 TAX1BP1 TBCCD1 TCEAL8 TCF25 TCF7 TDRKH TENM2 TENT5A TERT TESK1 TESMIN TFEB TFF3 TFRC THAP3 THNSL2 TICAM1 TIGD5 TLR7 TM6SF2 TM7SF2 TMEM141 TMEM164 TMEM167B TMEM171 TMEM202 TMEM43 TMEM53 TMEM59 TMPRSS6 TNFRSF25 TNFRSF9 TNFSF10 TNFSF15 TNFSF18 TNS2 TOMM20 TOP2B TOR3A TOR4A TP53 TP53RK TRAM1 TRAM1L1 TRAPPC12 TRDN TRIM29 TRIM49 TRIM55 TRIM61 TRMO TRMT10C TRMT1L TRPC4 TRPM2 TRPM6 TRPV6 TSFM TSLIG3B TTC13 TTC23L TTC3 TTC33 TTC7B TTLL10 TYR TYSND1 UBE2D1 UBE3D UBIAD1 UGT2B7 UNC13D UPB1 UPF1 UPK1A USO1 USP10 USP16 USP26 USP32 UTP14A UXT VAMP4 VASP VAT1L VIM VIPR1 VN1R3 VNN2 VPS4B VSIG10L VWA5B1 WAC WASF1 WBP2 WDR33 WDR36 WDR76 WDR93 WFDC6 WIPF1 WIPI2 WNT10A WT1 XAGE1B XAGE2 XKR7 XPO5 YIPF1 YY1AP1 ZBED4 ZBTB22 ZBTB4 ZBTB40 ZBTB9 ZC3HAV1L ZDHHC9 ZFP14 ZFP3 ZFP30 ZFPM2 ZMAT1 ZMAT3 ZMYM4 ZNF10 ZNF124 ZNF146 ZNF175 ZNF18 ZNF275 ZNF285 ZNF318 ZNF337 ZNF397 ZNF500 ZNF524 ZNF549 ZNF557 ZNF582 ZNF586 ZNF587 ZNF669 ZNF684 ZNF75A ZNF777 ZNF831 ZNF90 ZNHIT6 ZSCAN9

Column: 41598_2024_73003_MOESM5_ESM.xlsx-Table_S3-Unnamed_24; 41598_2024_73003_MOESM5_ESM.xlsx-Table_S3-Unnamed_28; 41598_2024_73003_MOESM5_ESM.xlsx-Table_S3-Unnamed_38
Genes (329): ACKR1 ACKR5 ACSL1 ACSL6 ADK ADRA1A AGBL2 AIFM1 AIMP1 AK7 AKAP12 AKAP5 AMIGO1 ANKRD30A AOPEP AQP5 ARHGAP45 ARL6IP1 ARMH4 ASNSD1 ASPSCR1 ATAD3B ATP6V0D1 AURKC C10orf53 C1orf226 C6orf47 CA9 CBFA2T2 CBLB CCDC197 CCNJL CD2BP2 CDK20 CEACAM5 CENPH CEP55 CHD4 CHD9 CHMP2B CHTF8 CKLF CLEC7A CNIH3 COL2A1 COL4A1 COL4A2 COLEC11 CTDP1 CTNNB1 CTSA CTSS CX3CL1 CYCS CYP4B1 DCAF5 DCAF6 DFFA DMAC2L DMGDH DNAAF11 DNAJA3 DNHD1 DOLK DPF1 DTX1 ECH1 EFCAB7 EFTUD2 ELL ELOVL2 EPB41L5 EPHB2 ESR1 ETV1 EXTL1 FAM9C FANCA FBH1 FBLN7 FBXL17 FBXO4 FCMR FEZF1 FGF2 FGF9 FITM1 FOXA2 FOXK1 FOXK2 GABRQ GALNT12 GALNT9 GARIN5B GATA1 GATD3 GINS2 GLYATL3 GMEB1 GPR87 GPX1 GRIA4 GRIK2 GSTA3 GUCA1A GUCY1A1 H3C13 H4C5 HAS2 HAUS2 HDC HECTD1 HGFAC HLA-DRB1 HOGA1 HPS5 HSP90AA1 ICAM1 ICE2 IKZF5 IL18RAP IL1R2 IL2RB IL6 IL6ST INPP5A INSL4 INSR ITGA2B ITGAL ITGBL1 KCNMB2 KCNMB4 KHNYN KIAA1328 KIRREL1 KRTAP21-1 KRTAP4-7 LAMB1 LDHA LEPR LGALS12 LMO2 LMTK1 LRMDA LRP11 LRRC25 LRRC38 LYRM7 LYZL4 MAGI3 MAL MAP3K7 MAPK4 MAPK8IP3 MAS1 MCFD2 MDM2 MECP2 MEDAG MEPE MGAT5B MME MMP13 MPV17 MRPL19 MRPL41 MRPS10 MRPS31 MSMO1 MSX1 MTHFR MUC21 MUC7 MXI1 NAGA NANOS2 NAT1 NBR1 NCK1 NCOA3 NDUFA2 NECAP1 NEK4 NEK8 NEURL2 NF1 NFIA NFKBIB NFS1 NFYB NGFR NKX6-1 NMNAT1 NOS2 NRN1L ODF1 OPTC OR51B2 OR51G1 OR6C3 OR7A10 PAX7 PDE10A PDGFD PGC PGPEP1 PIDD1 PIN1 PLEKHA5 POF1B POLR1D POLR3E POLR3G PPA1 PPP1R11 PPP1R18 PPP1R3E PRAMEF5 PRDX1 PREB PSMD2 PTBP2 PTPN11 PYGO2 RACGAP1 RALY RCCD1 RHAG RHOH RIGI RIIAD1 RNASE3 RPL10 RPL7 RPS3A RPUSD4 RUNX3 S100A12 SAA4 SAP30 SC5D SCNM1 SCUBE2 SEC11C SERPINA9 SETD5 SFRP1 SIGLEC5 SIRPG SLC16A13 SLC18A3 SLC25A19 SLC25A51 SLC34A3 SLC6A9 SMAD4 SMOC1 SNAP91 SNTB2 SNX11 SOCS6 SPATA7 SPINT4 SRM SRP68 SSC5D SSTR1 SSTR2 SSX4B ST3GAL4 STAT1 STX5 SUCO SUN5 SYT2 TARDBP TAS2R14 TAS2R31 TCF7 TCN2 TENM2 TERT TLR7 TMEM38A TNFSF15 TOMM20 TOP2B TOR3A TP53RK TRAM1L1 TRIM55 TRMT10C TRPM6 TSPAN7 TTBK1 TTC3 TTC33 TYSND1 UBE2D1 UBE3C UBE3D UBR1 UGT2B7 UQCC2 USP1 VWA5B1 WAC WDR76 WFDC6 WIPF1 XAGE3 YAP1 YTHDF2 YY1AP1 ZBTB14 ZBTB9 ZC3HAV1L ZDHHC9 ZNF175 ZNF524 ZNF586 ZNF587 ZNF761 ZNF765 ZNF793 ZNF880 ZNRF3 ZSCAN9

Column: 41598_2024_73003_MOESM5_ESM.xlsx-Table_S3-Unnamed_25; 41598_2024_73003_MOESM5_ESM.xlsx-Table_S3-Unnamed_32; 41598_2024_73003_MOESM5_ESM.xlsx-Table_S3-Unnamed_36
Genes (1284): ABCB6 ABCC4 ABCF2 ABHD11 ABTB2 ACACA ACOT4 ACOT9 ACSL4 ACSM2B ACTG2 ACTN1 ACTN2 ACVR1B ACY1 ADAM15 ADAM19 ADAM8 ADAM9 ADAMTS14 ADAP1 ADCY9 ADGB ADGRA3 ADGRE2 ADISSP ADM ADORA2B ADRA1B AEBP1 AFAP1L2 AFG3L2 AGAP3 AGFG2 AGMAT AHCY AHI1 AHSA1 AIFM2 AIM2 AK2 AK4 AKR1A1 AKT1 ALAS1 ALCAM ALDH1A3 ALDH1B1 ALDH1L2 ALDH5A1 ALG3 ALKBH2 AMPD2 ANGPTL4 ANK3 ANKLE1 ANKRD13B ANKRD18B ANKRD33B ANKRD34A ANKRD37 ANKRD9 ANKS6 ANKZF1 ANO7 ANP32A ANP32D ANTKMT AP1S1 AP1S3 APEH APLN APOBEC3A APP AQP10 ARAP3 ARFGEF3 ARHGAP31 ARHGEF10 ARHGEF2 ARID3A ARL10 ARMC9 ARMCX1 ASCL2 ASGR1 ASNS ASPHD1 ASPHD2 ASPNAT ASS1 ATAD3A ATAD3B ATP11A ATP1A4 ATP2A2 AUH AUNIP B4GALNT1 B4GALT2 B4GALT5 B4GALT6 B9D1 BATF3 BBS5 BCAT1 BCKDK BCL2A1 BCL2L1 BCL2L14 BCL6B BDH1 BEGAIN BEND5 BMAL2 BMERB1 BMP1 BMP8B BNIP3 BOLA3 BOP1 BRI3BP BRIX1 BRSK1 BTBD3 BTG3 BYSL C11orf96 C17orf58 C2orf72 C3 C3orf52 C6orf132 C7orf57 C8orf33 CACYBP CAD CALCA CALD1 CAMK1 CAMK1G CAMK2B CAMKK1 CAMKV CAPN9 CAPRIN1 CAPZA1 CARD9 CARS2 CASKIN1 CAVIN3 CBR4 CBS CBX6 CBY3 CCDC70 CCDC71L CCDC73 CCDC78 CCDC81 CCDC86 CCL1 CCL20 CCL22 CCL23 CCL3 CCL3L3 CCL4 CCND1 CCND2 CCND3 CCT2 CCT3 CCT5 CCT7 CD151 CD22 CD274 CD276 CD300C CD82 CDC25A CDC42EP2 CDC45 CDC6 CDCA7L CDH23 CDK5R1 CDK5RAP1 CDK6 CDKN1A CEBPB CENPV CES1 CFAP276 CFLAR CGREF1 CH25H CHAC2 CHCHD3 CHCHD4 CHCHD6 CHID1 CHLSN CHPF CHRNA5 CHST1 CHST10 CHTF18 CIAO1 CIART CIBAR1 CISH CKB CLK2 CLK3 CLPB CLUH CMSS1 CMTM4 CNP COA7 COG8 COL5A3 COL6A3 COLGALT2 CORO1C COX18 COXFA4L3 CPM CPNE8 CPSF2 CPXM1 CRACD CRIM1 CRLF1 CS CSF2 CSF3 CSNK1E CSPG5 CSRNP1 CST6 CSTF3 CTH CTIF CTNNA1 CTNNB1 CTTN CTTNBP2NL CTU1 CTU2 CXCL1 CXCL11 CXCL13 CXCL2 CXCL3 CXCL5 CXCL8 CXCL9 CYBRD1 CYCS CYFIP1 CYP27B1 CYP51A1 DACT3 DAD1 DBN1 DBNL DCTPP1 DCUN1D5 DDC DDIAS DDIT4 DDIT4L DDR1 DDX56 DEAF1 DERL3 DESI1 DFFA DGAT2 DGKG DHCR24 DHODH DHRS11 DHRS2 DHX33 DIXDC1 DLC1 DLK2 DLL3 DMC1 DMD DNAAF5 DNAH11 DNAH14 DNAJA4 DNAJC11 DNAJC6 DNPEP DOC2A DOCK6 DOCK7 DOLPP1 DOT1L DPAGT1 DPCD DPF1 DPP3 DPYSL4 DQX1 DUS2 DUSP2 DUSP4 DUSP5 DUSP6 DVL1 E2F5 EBI3 EBNA1BP2 ECE1 ECE2 ECEL1 EEF1E1 EFCC1 EFHB EFR3B EGLN1 EHBP1L1 EHD2 EIF1AD EIF2B3 EIF2S1 EIF4A1 EIF4E EIF4EBP1 EIF4G1 EIF4G3 EIF4H EIF5A ELK1 ELL2 ELSPBP1 EMG1 EMP1 ENAH ENG ENKD1 ENO2 ENPP1 ENTHD1 EPCAM EPDR1 EPS8 ERN1 ERRFI1 ETS2 ETV4 ETV5 ETV6 EVI5 EVPLL EWSR1 EXO1 EXOSC4 EXOSC5 EXOSC8 F12 F5 FABP5 FADS1 FAH FAM110D FAM216A FAM234B FAM241A FAM241B FAM86B2 FAM89A FARP2 FARSA FARSB FASLG FASN FASTKD4 FBXL17 FEN1 FERMT1 FEZ1 FGF11 FGF19 FGF2 FGFRL1 FHL3 FHOD1 FKBP4 FKBP5 FLT1 FLT4 FMNL3 FNDC9 FOSL1 FOXA3 FOXC1 FOXJ1 FOXK2 FOXQ1 FOXRED1 FRMD4A FSCN1 FSD1 FTSJ1 FUOM FUT1 FXR2 FZD5 G0S2 GAD1 GAL GALE GALNT14 GALNT18 GAREM2 GARIN3 GART GCAT GCK GDNF GEMIN5 GEMIN6 GFOD1 GINS2 GINS3 GINS4 GJB2 GJC1 GLB1L2 GLI1 GLRX2 GMPPA GMPPB GNA11 GNA12 GNA15 GNAI1 GNG12 GNG4 GNG8 GOLIM4 GOLM1 GOSR2 GOT2 GPAM GPAT2 GPAT4 GPHN GPN3 GPR132 GPR153 GPR162 GPR3 GPR84 GPR87 GPT2 GRAMD2B GRB2 GRIN2D GRIN3A GRPEL1 GSTA4 GTF2H4 GTPBP3 GZMH H4C16 HAGH HAGHL HAUS7 HBEGF HDC HECTD2 HEMK1 HES2 HES6 HILPDA HIVEP3 HK1 HK2 HMBS HMGA1 HMGCS1 HNRNPAB HNRNPCL1 HNRNPD HNRNPL HOMER1 HOMER2 HOMER3 HOPX HOXB6 HOXB9 HPCA HPCAL1 HPDL HPX HS6ST2 HSD11B1 HSD11B2 HSF5 HSP90AA1 HSP90AB1 HSPA1A HSPA4 HSPA4L HSPA5 HSPA8 HSPD1 HSPE1 HUWE1 HYAL2 ICAM5 ID3 IDO1 IER3 IER5 IFNG IFRD2 IGDCC4 IGF2 IGF2BP1 IGF2BP2 IGFBP4 IGFBP5 IGLON5 IGSF8 IL11 IL12B IL13 IL15RA IL17D IL17F IL1A IL1B IL1RAP IL1RN IL2 IL21 IL21R IL23A IL23R IL24 IL2RA IL3 IL36B IL36RN IL5 IL6 IL9 IMMP2L IMP4 IMPDH2 INAFM1 INF2 INHBA INO80B INSIG2 INSM1 INTS11 IPO4 IPO7 IQCH IRF4 IRF8 ITGB2 ITIH1 ITM2C ITPK1 ITPKA ITPRIPL1 ITPRIPL2 JAG2 JAKMIP1 JMJD4 JUNB KATNB1 KAZALD1 KAZN KCNA6 KCNG1 KCNN3 KCNN4 KCTD12 KCTD15 KIAA0408 KIF3B KIF7 KISS1R KLHL17 KLHL18 KLHL23 KLRG2 KMT2C KPNB1 KRT79 LAIR2 LAMB3 LAPTM4B LARP6 LDHA LDLR LETM1 LGALSL LHFPL3 LHFPL6 LIF LIG3 LIMA1 LKAAEAR1 LMAN1 LMCD1 LMF1 LMNA LONP1 LRFN4 LRGUK LRP6 LRP8 LRRC20 LRRC4 LRRC55 LRRC75B LSM4 LTA MACROD1 MAGEF1 MAGOHB MAK MALL MAML3 MAMLD1 MANSC1 MAP2K1 MAP3K15 MAP3K20 MAPK12 MAPK13 MAPKAPK3 MARVELD1 MARVELD3 MBD2 MCAM MCM10 MCM2 MCM4 MCOLN2 MCRIP2 MCTP2 MCUR1 ME3 MED27 MERTK MESP1 MET METRN METRNL METTL13 METTL15 METTL21A METTL3 MEX3A MFAP3L MFAP4 MFSD12 MFSD2A MICAL2 MINDY1 MIX23 MLLT1 MLLT11 MLST8 MMAB MMP1 MMP10 MMP15 MNS1 MOB3B MOCS1 MOGS MORF4L2 MORN4 MPP3 MPV17L2 MPZL1 MREG MRPL12 MRPL17 MRPL24 MRPL3 MRPS25 MRTO4 MSMO1 MSTO1 MTAP MTFMT MTHFD1 MTHFD1L MTHFD2 MTLN MTMR4 MYBBP1A MYC MYH10 MYO1B MYOF NAA10 NAA11 NABP2 NACC2 NADK NALF2 NAMPT NAPSA NAT10 NAT14 NCKAP1 NCLN NCS1 NDFIP2 NDRG4 NDST1 NDUFAF2 NECTIN1 NEFH NEIL2 NEK6 NELFCD NETO2 NEURL1 NFIL3 NFIX NGEF NHS NIBAN2 NIM1K NLE1 NLN NME1 NOC2L NOCT NOL6 NOLC1 NOP14 NOP56 NOS3 NOX1 NPHP1 NPL NPM1 NPM3 NPPC NPRL3 NPW NR1D1 NR2F6 NR6A1 NRG2 NRP1 NRP2 NRSN2 NSFL1C NSMF NT5DC2 NT5DC3 NTHL1 NTMT1 NTN1 NTRK1 NUBPL NUCLEOLIN NUDC NUDCD1 NUDT10 NUDT11 NUDT8 NUP188 NUP93 NUS1 NUTF2 ODC1 OGFOD1 OR8B8 ORC1 OTUD7B OXCT2 OXTR P2RX5 P2RY1 P3H3 P3H4 P4HA2 PA2G4 PACSIN3 PAICS PAM PANK3 PAPOLA PAQR4 PARVB PAWR PAX9 PCCB PCDH12 PCDHA8 PCK1 PCK2 PCOLCE2 PCSK1N PDAP1 PDCD2L PDGFA PDIA4 PDIA5 PDK1 PDLIM4 PDLIM7 PDXK PDXP PEMT PES1 PEX5 PFAS PFDN2 PFDN6 PFKFB4 PFKL PFKM PFKP PGAM1 PGAM5 PGD PGK1 PGS1 PHB1 PHEX PHGDH PHKA1 PHLDA1 PHLDA2 PIGR PIK3R6 PIM3 PINX1 PLA2G4C PLAC1 PLAGL2 PLAUR PLCZ1 PLEKHA6 PLEKHA7 PLOD1 PLS3 PLTP PLXNA1 PMCH PNMA8A PNP PNPLA3 PNPO PNPT1 PODXL2 POFUT1 POFUT4 POLA2 POLD2 POLE2 POLR1G POLR2D POLR2E POLR2H POLR3D POLR3G POLR3H POLR3K POU2F2 POU3F3 PPAN PPAT PPIF PPM1F PPM1G PPM1J PPME1 PPP1CB PPP1R14B PPP1R15B PPP1R16A PPP4R1 PPP5C PRDM12 PRDX4 PRELID3B PREPL PRKAR1B PRMT1 PRMT3 PRMT5 PROS1 PRPF19 PRPS1 PRPS1L1 PRR36 PRR5L PRR7 PRSS21 PSD PSMA6 PSMB5 PSMD1 PSMD12 PSMD13 PSMD2 PSMD3 PSME3 PSTPIP2 PTGER1 PTGFRN PTGIR PTGIS PTGR2 PTPN11 PTPN14 PTPN3 PTRH1 PUS7 PVR PWP2 PYCR1 QDPR QNG1 QPCT QPCTL QTGAL RAB13 RAB33A RAB3A RABEPK RAD18 RAD23A RANGAP1 RAPGEF3 RARRES1 RASD1 RASL11B RAVER1 RBBP4 RBFOX2 RBM19 RBMS3 RBPJ RCC1 RECQL4 RELT RFC2 RFC3 RGS16 RGS6 RHBDF1 RHOV RILP RILPL1 RIMKLA RIOX2 RMND5B RNPEP RNPS1 RPL22L1 RPN1 RPP25 RPS26 RPUSD3 RRM2 RRP1 RRP12 RRP1B RRP7A RRP9 RUBCNL RUVBL1 RUVBL2 RXRA SAMD1 SAMD4B SAP30 SAV1 SCARB1 SCCPDH SCD SCHIP1 SCLY SCUBE3 SDC4 SDF2L1 SEC24C SELENOI SEMA4A SEMA7A SERPINB2 SERPINB8 SERPINB9 SERPINH1 SET SETBP1 SETD7 SF3B3 SFXN1 SFXN4 SGPL1 SH3BP1 SH3BP2 SH3RF1 SHB SHC4 SHF SHMT1 SHROOM1 SIGLEC10 SIGLEC12 SIGMAR1 SKP2 SLC12A4 SLC13A3 SLC16A2 SLC17A9 SLC19A1 SLC1A5 SLC22A1 SLC22A2 SLC22A4 SLC25A10 SLC25A11 SLC25A19 SLC25A22 SLC25A25 SLC25A37 SLC25A4 SLC26A1 SLC26A6 SLC27A2 SLC27A4 SLC29A1 SLC29A2 SLC2A14 SLC2A3 SLC2A4 SLC30A3 SLC31A1 SLC33A2 SLC35F2 SLC35G2 SLC37A4 SLC38A10 SLC38A5 SLC39A14 SLC39A3 SLC39A4 SLC41A1 SLC43A3 SLC45A3 SLC46A1 SLC5A6 SLC6A6 SLC7A1 SLC7A5 SLC9A5 SLC9A7 SLIRP SLX9 SMARCA4 SMARCC2 SMIM10 SMPDL3A SMS SNRNP70 SNX5 SORD SOWAHA SOX1 SOX3 SPHK1 SPICE1 SPINT1 SPIRE1 SPOUT1 SPR SPRED1 SPRY4 SPRYD7 SRM SRP68 SRPRB SRSF12 SSTR2 SSTR3 ST3GAL2 ST3GAL4 ST6GALNAC2 STARD8 STAT5A STC2 STEAP1 STIP1 STK32C STOML2 STRIP2 STT3A STX1A STXBP1 SURF4 SURF6 SUV39H2 SYNGR2 SYP TAC1 TAF1A TAGLN3 TBC1D12 TBL3 TBXAS1 TCF15 TCF19 TCOF1 TCP1 TEAD4 TEDC2 TERT TEX14 TFB1M TFF1 TFPI TFPI2 TFRC TGFBR3L THOP1 TIAM2 TIMM50 TIMM8A TIPIN TKFC TLCD1 TLCD3A TLN2 TLX2 TM4SF1 TMCC2 TMEM109 TMEM121 TMEM132A TMEM145 TMEM147 TMEM17 TMEM177 TMEM198 TMEM231 TMEM273 TMEM45A TMEM52 TMEM54 TMEM95 TMIGD3 TMPO TMPRSS3 TNFAIP3 TNFAIP6 TNFRSF10D TNFRSF12A TNFRSF18 TNFRSF21 TNFRSF4 TNFRSF8 TNFRSF9 TNFSF11 TNIP1 TNS1 TNS4 TNXB TOMM22 TOMM34 TOMM40 TONSL TPI1 TRA2A TRABD2A TRAF1 TRAP1 TRIB3 TRIM45 TRIM9 TRIP10 TRIP6 TRMT1 TRMT61A TRNP1 TSKU TSPAN13 TSPAN4 TSR1 TTLL12 TTLL4 TUBA4A TUBB4A TUBB6 TUBG1 TUBG2 TUBGCP4 TUFM TUSC3 TXLNA UBAP2L UBE2M UBE2T UBL4A UBQLN4 UCHL5 UCK2 UGDH UNC93A UNG UPP1 UPRT UQCC6 USF1 USP31 UTP11 UTP14A VARS1 VARS2 VASP VCL VCP VDAC1 VDR VEGFA VGLL4 VSIG4 VWCE WARS1 WDR12 WDR18 WDR4 WDR5 WFDC2 WFS1 WNK2 WNT6 WWC1 XIRP1 XRCC2 XRCC6 XYLB YBX1 YBX3 YIF1A YKT6 YRDC YWHAE YWHAG ZBED2 ZBTB32 ZBTB46 ZBTB7B ZFP91 ZMYND19 ZNF114 ZNF365 ZNF395 ZNF579 ZNF607 ZNF697 ZNF768 ZNRD2 ZNRF1 ZNRF3 ZP3 ZSCAN10

Column: 41598_2024_73003_MOESM5_ESM.xlsx-Table_S3-Unnamed_26
Genes (25): ATAD3B CTNNB1 CYCS DFFA DPF1 FBXL17 FGF2 FOXK2 GINS2 GPR87 HDC HSP90AA1 IL6 LDHA POLR3G PSMD2 PTPN11 SAP30 SLC25A19 SRM SRP68 SSTR2 ST3GAL4 TERT ZNRF3

Column: 41598_2024_73003_MOESM5_ESM.xlsx-Table_S3-Unnamed_29; 41598_2024_73003_MOESM5_ESM.xlsx-Table_S3-Unnamed_33; 41598_2024_73003_MOESM5_ESM.xlsx-Table_S3-Unnamed_37
Genes (1423): ABCD3 ABCE1 ABCF2 ABTB2 ACACA ACLY ACOT7 ACOX3 ACP1 ACSL4 ACTB ACTL6A ACTR5 ADGRA3 ADGRF3 ADK ADO ADRM1 ADSL AFDN AFG2B AGFG1 AGPS AHCY AHI1 AHSA1 AIFM2 AIM2 AIMP2 AIRIM AK2 AK6 AKR1A1 ALAD ALCAM ALDH18A1 ALDOA ALG1 ALG3 ALKBH2 ALYREF AMD1 ANKRD33B ANKRD34A ANKRD39 ANKRD9 ANP32E ANTKMT AP1S3 AP2B1 APEX2 AREG ARF4 ARF6 ARG2 ARHGDIA ARHGEF12 ARIH2 ARL1 ARMC10 ARPC4 ARPC5L ASCC1 ASCL2 ASNS ASPHD2 ASPNAT ASXL1 ATAD3A ATF3 ATG7 ATIC ATL3 ATOX1 ATP13A3 ATP1B1 ATP1B3 ATP2A2 ATP5MC1 ATP5MC3 ATP6V0A2 ATP6V0B AUH AURKA AURKAIP1 AVEN B3GALNT1 B3GALT6 B3GNT5 B4GALT5 BAG2 BANF1 BATF BATF3 BCAP29 BCAT1 BCCIP BCL2A1 BCL2L1 BCL2L13 BCL2L14 BHLHE40 BIVM BLTP3B BMS1 BOLA3 BPNT2 BRCA1 BRI3BP BRIX1 BUB1 BUB1B BUD23 BUD31 BYSL BZW1 BZW2 C12orf43 C16orf95 C17orf58 C1QBP C4orf46 C7orf57 C8orf33 C9orf40 CACYBP CAD CALCB CALU CAMK2D CAPSL CARS1 CAVIN3 CBS CBX3 CBX6 CCDC124 CCDC125 CCDC47 CCDC6 CCDC86 CCL20 CCL22 CCL4 CCNA1 CCNB1 CCND1 CCND2 CCR4 CCT2 CCT4 CCT5 CCT6A CCT7 CCT8 CD109 CD160 CD164 CD200 CD226 CD274 CD2BP2 CD320 CD38 CD40LG CD47 CD69 CD82 CDC123 CDC20 CDC25A CDC37 CDC45 CDC6 CDCA5 CDCA7 CDK2AP1 CDK4 CDK5 CDK6 CDK7 CDT1 CDV3 CEACAM1 CEBPG CELF1 CENPH CENPM CENPN CENPU CENPV CENPW CEP15 CEP83 CEP85 CETN3 CFL1 CFLAR CGAS CHAC1 CHAC2 CHAF1A CHCHD1 CHCHD2 CHEK1 CHKA CHMP5 CHORDC1 CHSY1 CIAO1 CIAO2B CISD1 CISD3 CISH CKS1B CKS2 CLCC1 CLEC2D CLIC4 CLN6 CLPB CLPP CLPTM1L CLUH CMC2 CMSS1 CNOT9 CNPY2 COA6 COA7 COASY COL6A3 COMMD4 COMT COPE COPRS COPS3 COQ3 COX5A COX6A1 CPSF2 CREM CRIPT CRLS1 CRTAM CSE1L CSF1 CSF2 CSNK2A1 CSTF2 CTLA4 CTPS1 CTTN CTU2 CXCL10 CXCL11 CXCL13 CXCL9 CYB5A CYC1 CYCS CYP27B1 DBN1 DCAF13 DCTN5 DCTPP1 DCUN1D5 DDIAS DDIT4 DDX10 DDX18 DDX21 DDX39A DDX3X DDX49 DDX51 DEFB124 DESI1 DFFA DGAT2 DHCR24 DHDDS DHPS DHRS7B DHRSX DHX15 DHX30 DHX33 DHX37 DIMT1 DIXDC1 DLAT DLGAP5 DLK2 DNAAF2 DNAJA1 DNAJA2 DNAJA4 DNAJB11 DNAJC11 DNAJC2 DNAJC9 DNM1L DNPEP DOT1L DPH2 DPH3 DPM2 DPP3 DRC9 DSCC1 DTL DTYMK DUSP2 DUSP23 DUSP3 DUSP4 DUSP5 DUSP6 E2F1 E2F4 E2F5 E2F6 ECE1 ECE2 ECHDC1 EDC3 EED EEF1AKMT1 EEF1E1 EFTUD2 EGR1 EGR2 EGR3 EGR4 EIF1AX EIF2B2 EIF2B3 EIF2S1 EIF2S2 EIF3B EIF3I EIF3J EIF4A3 EIF4E EIF4EBP1 EIF4G1 EIF5 EIF5A EIF5B EIF6 ELAVL1 ELL2 ELOA ELOC ELOVL6 ELP5 ELP6 EMC1 EMC8 EMG1 ENO1 ENOPH1 ENSA ENY2 EPDR1 EPOP EPRS1 ERCC1 ERG28 ERH ERI3 ERO1A ESF1 ESPL1 ESRRA ETF1 ETFA ETFDH ETNK1 EVI5 EXO1 EXOC2 EXOSC2 EXOSC3 EXOSC4 EXOSC5 EXOSC7 EZH2 F5 FABP5 FAM216A FAM241A FANCB FARSA FARSB FASLG FASN FBXO22 FBXO6 FCGR2B FCGR2C FDX1 FDX2 FEN1 FGD6 FH FIRRM FITM2 FKBP4 FLAD1 FLT1 FNDC9 FOSL1 FOSL2 FRMD4B FSCN1 FSD1 FTSJ3 FUOM FXN G0S2 G3BP1 G6PC3 GABPB1 GAD1 GADD45A GADL1 GAL GALE GALNT2 GALR2 GAMT GAPDH GAR1 GART GCFC2 GCK GCLM GCSAML GEM GEMIN4 GEMIN5 GEMIN6 GET3 GFI1 GFM1 GFOD1 GFPT1 GFUS GGCT GINS1 GINS2 GINS3 GINS4 GJB6 GJC1 GK GK3 GLB1L2 GLRX2 GLRX3 GLS GMDS GMNN GNB1 GNG4 GNG5 GNL2 GNPDA1 GOLT1B GOSR2 GOT1 GPAT2 GPATCH4 GPI GPN3 GPR87 GPS1 GPT2 GRAMD2B GRPEL1 GRSF1 GSPT1 GSTCD GSTP1 GTF2H3 GTF3C6 GTPBP3 GTPBP4 GUF1 GZMB GZMH H2AX H2AZ1 HACD3 HAX1 HCAR3 HCCS HDAC10 HDAC2 HEATR1 HELLS HEMK2 HIKESHI HILPDA HINT3 HIVEP3 HK2 HMBS HMGA1 HMGCS1 HMMR HNRNPA2B1 HNRNPAB HNRNPD HNRNPDL HOMER1 HOPX HPDL HPRT1 HRAS HRH1 HSBP1 HSD17B10 HSD17B6 HSD3B7 HSF5 HSP90AA1 HSP90AB1 HSPA13 HSPA14 HSPA4 HSPA5 HSPA9 HSPBP1 HSPD1 HSPE1 HSPH1 HUWE1 HYAL2 IARS1 IBA57 ICAM1 ICMT ICOS ID2 IDH3A IER3 IFNG IFRD2 IFT56 IFT57 IGFBP4 IGSF3 IKBIP IL10 IL12RB2 IL13 IL17A IL17D IL17F IL1A IL1R1 IL1R2 IL2 IL22 IL23R IL26 IL2RA IL3 IL33R IL4 IL4I1 IL5 IL9 ILF2 IMMP1L IMP4 IMPDH2 ING5 INPP4B INPP5F INSM1 IPO4 IPO5 IPO7 IRF4 IRF8 ISOC2 ITGB1BP2 ITPRIPL2 JDP2 JMJD4 JPT1 KARS1 KATNBL1 KBTBD8 KCNK5 KCNN4 KCNQ5 KDELR2 KDM4D KEAP1 KHSRP KIF3B KIF9 KLC1 KLC2 KLHL11 KLHL7 KNSTRN KPNA2 KPNB1 KRI1 L2HGDH LACTB LACTB2 LAG3 LAMA2 LAMTOR5 LAP3 LAPTM4B LARP1 LARP1B LARP4 LAYN LETM1 LHFPL6 LIF LIG3 LIN7C LMNA LMNB2 LONP1 LRFN4 LRP8 LRPPRC LRRC59 LRRC8B LSM2 LSM5 LTA LTAP1 LTV1 LYAR LYPLA1 MAD2L1 MAGOHB MAK16 MALSU1 MANF MAOA MAP3K8 MAP9 MAPK13 MAPK6 MAPKAPK3 MAPKAPK5 MAT2A MATK MATR3 MBD3 MBOAT7 MCM10 MCM2 MCM4 MCM5 MCM6 MCM7 MCMBP MCRIP2 MCTS1 MCUR1 MDFIC MDH2 MDM2 ME2 MED27 MED8 METAP2 METTL13 METTL21A METTL5 MFAP3 MFN2 MFSD2A MICAL3 MIF MIPEP MIS18A MLEC MLST8 MLX MOB1A MORN1 MPDU1 MPHOSPH6 MRM2 MRPL1 MRPL12 MRPL13 MRPL14 MRPL15 MRPL17 MRPL18 MRPL19 MRPL20 MRPL22 MRPL23 MRPL24 MRPL28 MRPL3 MRPL35 MRPL37 MRPL38 MRPL39 MRPL4 MRPL40 MRPL42 MRPL43 MRPL46 MRPL47 MRPL52 MRPL58 MRPS10 MRPS12 MRPS15 MRPS16 MRPS17 MRPS18C MRPS23 MRPS26 MRPS28 MRPS34 MRPS7 MRTO4 MSTO1 MT1E MT1F MT1G MTAP MTBP MTCH2 MTERF3 MTFP1 MTFR2 MTG2 MTHFD1 MTHFD2 MTMR2 MTX1 MTX2 MYBBP1A MYC MYCBPAP MYL6B MYO1B MYOF NAA10 NAA15 NAA20 NAA25 NAA50 NAB2 NABP2 NADK NADK2 NAMPT NANP NANS NAP1L1 NAT10 NAT14 NCBP1 NCBP2 NCLN NCOA3 NCS1 NDC1 NDFIP2 NDUFA13 NDUFA9 NDUFAB1 NDUFAF1 NDUFAF2 NDUFAF3 NDUFAF4 NDUFAF8 NDUFB7 NDUFB8 NDUFS6 NEFH NEMP1 NETO2 NF2 NFE2L1 NFE2L3 NFIL3 NFKB1 NFKBIB NFKBID NFYC NHP2 NHS NIFK NIP7 NLE1 NLN NME1 NMT1 NOB1 NOC2L NOC3L NOC4L NOL10 NOL6 NOL7 NOLC1 NOP14 NOP16 NOP2 NOP58 NPM1 NPM3 NR2F6 NR4A3 NRARP NRAS NSD1 NSDHL NSFL1C NSMCE4A NSUN3 NT5DC2 NTRK1 NUCLEOLIN NUDC NUDCD1 NUDT1 NUDT15 NUDT5 NUP107 NUP155 NUP160 NUP188 NUP35 NUP37 NUP58 NUP62 NUP88 NUP93 OAZ1 ODC1 ODF2 OGFOD1 OIP5 ORC1 ORC6 OSM OTUD6B PAICS PAK1IP1 PCBD1 PCCB PCK2 PCLAF PCNA PDCD2 PDCD2L PDCD5 PDE12 PDGFA PDIA6 PDSS1 PDXK PEMT PES1 PFAS PFDN2 PFKP PGAM1 PGAM5 PGK1 PGRMC1 PHB1 PHB2 PHF2 PHF6 PHGDH PHKA1 PHLDA1 PHLDA2 PIAS2 PICALM PIGW PIM3 PITPNA PKM PKN3 PLA2G4A PLAGL2 PLAT PLEKHB2 PLK4 PMAIP1 PMM2 PNO1 PNP PNPLA4 PNPO PNPT1 POC1A POFUT1 POLA2 POLD1 POLD2 POLDIP2 POLE2 POLR1A POLR1B POLR1C POLR1E POLR1G POLR2D POLR2E POLR2H POLR2I POLR2K POLR2L POLR3B POLR3G POLR3H POLR3K POMC POMP POP1 POP4 POP7 PPA1 PPA2 PPAT PPID PPIF PPIH PPIL1 PPP1R14B PPP3CB PRADC1 PRCC PRDX1 PRDX3 PRDX4 PRELID1 PRELID3B PREPL PRG2 PRIM1 PRKCA PRMT1 PRMT3 PRMT5 PRMT7 PRPF19 PRPF31 PRPF4 PRR3 PRSS23 PSAT1 PSMA1 PSMA2 PSMA3 PSMA4 PSMA5 PSMA7 PSMB1 PSMB2 PSMB3 PSMB5 PSMB6 PSMB7 PSMC2 PSMC3 PSMC3IP PSMC4 PSMC6 PSMD1 PSMD11 PSMD12 PSMD13 PSMD14 PSMD2 PSMD4 PSMD6 PSMD8 PSME3 PSMG1 PSMG3 PSPH PTGER3 PTGFRN PTPN11 PTPN2 PTPN7 PTRH1 PTRH2 PUM3 PUS1 PUS7 PWP1 PWP2 PYCR1 PYCR3 QDPR QNG1 QTRT1 RAB10 RAB11FIP1 RAB27A RAB7A RAB8B RABEPK RABGGTB RAC2 RAD1 RAD18 RAD23B RAD50 RAD51 RAD51AP1 RAD51C RAD51D RAD54L RAD54L2 RAN RANBP1 RANGAP1 RARS1 RBBP8 RBFOX2 RBM17 RBM19 RBM28 RBM8A RBPJ RCAN1 RCC1 RCL1 RCN1 RDH10 RECQL4 REEP5 REL RFC2 RFC3 RFC4 RFC5 RFK RGS16 RHOF RIOK1 RIOK2 RIOX2 RITA1 RLIG1 RMDN3 RNASEH2A RNF126 RNF145 RNGTT RPF2 RPL22L1 RPL26L1 RPL7L1 RPP25 RPP30 RPP40 RPS19BP1 RRAS2 RRM2 RRP1 RRP12 RRP15 RRP7A RRP9 RRS1 RTCB RTN4RL1 RUVBL1 RUVBL2 RXYLT1 SAMD4A SAP30 SAPCD2 SAR1A SAR1B SAV1 SBNO1 SCARB1 SCCPDH SCD SCFD2 SCO1 SDC4 SDF2L1 SDF4 SEC13 SEC23B SEC61A1 SEH1L SELENOI SEMA7A SEPHS1 SERBP1 SERPINE2 SERPINH1 SESN2 SETBP1 SETD6 SF3B6 SFPQ SFT2D1 SFXN1 SFXN4 SGPL1 SGPP2 SGTA SH2D2A SHCBP1 SHMT2 SIAH2 SIGMAR1 SIPA1L2 SLAMF1 SLC16A1 SLC19A1 SLC1A5 SLC25A10 SLC25A11 SLC25A13 SLC25A15 SLC25A19 SLC25A32 SLC25A33 SLC25A39 SLC25A43 SLC25A5 SLC27A2 SLC27A4 SLC29A1 SLC30A1 SLC31A1 SLC35B1 SLC38A10 SLC38A5 SLC39A14 SLC39A3 SLC39A4 SLC39A6 SLC3A2 SLC43A3 SLC6A6 SLC7A1 SLC7A5 SLC7A8 SLC9A7 SLCO4A1 SLIRP SLX9 SMARCA4 SMC2 SMOC2 SMS SNAPC4 SNRK SNRNP25 SNRPA SNRPA1 SNRPB SNRPD1 SNRPD3 SNRPE SNRPF SNRPG SNX10 SNX5 SOCS1 SOCS2 SORD SPATA6 SPHK1 SPOUT1 SPPL2A SPR SPRY1 SRA1 SRD5A3 SRM SRP72 SRPRB SRRD SRSF1 SRSF10 SRSF3 SRXN1 SSBP1 SSNA1 SSRP1 STAT3 STC2 STIP1 STK17B STK40 STOML2 STRAP STRIP2 STX6 SUCLG2 SUCNR1 SUPT4H1 SURF2 SURF4 SUV39H2 SYNCRIP SYNGR2 SYNGR3 SZRD1 TAF13 TAF1A TAP1 TARS1 TBC1D24 TBL3 TBX21 TEDC2 TFAM TFB2M TFDP1 TFRC TGS1 THG1L TIAM2 TIMM10 TIMM13 TIMM17A TIMM21 TIMM22 TIMM44 TIMM50 TIPIN TK1 TLCD1 TM2D3 TM9SF1 TMA16 TMED3 TMED9 TMEM126A TMEM141 TMEM147 TMEM161A TMEM167A TMEM201 TMEM208 TMEM273 TMEM33 TMEM70 TMEM97 TNF TNFRSF10B TNFRSF18 TNFRSF21 TNFRSF4 TNFRSF8 TNFRSF9 TNFSF11 TNFSF14 TNFSF8 TNIP2 TNIP3 TNPO1 TNPO2 TOMM22 TOMM40 TOMM40L TOMM5 TOP2A TOR1A TPI1 TPM4 TRA2B TRABD TRAF1 TRAF4 TRAP1 TRIB1 TRIB3 TRIP13 TRIP6 TRMT1 TRMT6 TRUB2 TSEN15 TSEN2 TSLIG3A TSPAN3 TSR1 TTC27 TTC4 TTK TTLL12 TTLL4 TUBA1B TUBA1C TUBB TUBB3 TUBB4B TUBE1 TUBG1 TUFM TWIST1 TXLNG TXN TXNDC17 TXNL1 TXNL4A TYMP TYMS TYW3 UBA5 UBE2J2 UBE2M UBE2N UBE2S UBE2T UBE3C UBFD1 UBQLN1 UBXN8 UCHL3 UCHL5 UFSP1 UHMK1 UHRF1 UMPS UNG UQCC2 UQCC5 UQCRC1 UQCRQ URB2 USP14 USP45 UTP11 UTP14A UTP15 UTP20 UTP23 UTP25 UTP4 UTP6 UTS2R UTY VARS1 VCP VDAC1 VDAC2 VDAC3 VDR VEGFA VPS26C VPS37C VPS53 VSIG10L VWCE WARS1 WDHD1 WDR12 WDR18 WDR3 WDR36 WDR4 WDR43 WDR46 WDR5 WDR74 WDR77 WDR83 WEE1 WRAP53 XCL1 XPO5 XRCC5 YARS1 YBX1 YBX3 YIF1A YKT6 YME1L1 YRDC YWHAE YWHAG YWHAQ ZBED2 ZBTB32 ZDHHC12 ZDHHC16 ZDHHC9 ZMPSTE24 ZMYND11 ZMYND19 ZNF207 ZNF367 ZNF576 ZNF593 ZNF668 ZNF706 ZNHIT6 ZNRD2 ZNRF1 ZPR1 ZWILCH ZWINT

Column: 41598_2024_73003_MOESM5_ESM.xlsx-Table_S3-Unnamed_30
Genes (26): ADK CD2BP2 CENPH CYCS DFFA EFTUD2 GINS2 GPR87 HSP90AA1 ICAM1 IL1R2 MDM2 MRPL19 MRPS10 NCOA3 NFKBIB POLR3G PPA1 PRDX1 PSMD2 PTPN11 SAP30 SLC25A19 SRM UBE3C ZDHHC9
